Gene lists read by software from the paper's tables and supplementary files (Rummagene). Names were converted to human gene symbols, whatever the organism studied; row order is not kept.

Genes (13): CCR2, CCR4, FPR2, ACKR3, CXCR6, CCR6, CXCR4, CCR5, CXCR1, CCR1, CX3CR1, CCR10, CXCR2
Column: BMRI2014-751392.nxml--Unnamed_0
Caption: and receptors and are able to regulate two phases of neovascularization: vasculogenesis and angiogenesis (**Table 5**)  Chemoattractant GPCRs associated with tumor neovascularizationVasculogenesisFPR2CCR2CCR5CCR6CXCR2CXCR4AngiogenesisC5aRCCR1CCR4CCR10CXCR1CXCR1/2CXCR6CXCR7CX3CR1

Genes (23): PTAFR, CXCR3, CXCL11, CXCR2, CCR8, CXCR6, CXCR1, XCR1, CCR2, CCR6, CCL7, ACKR3, CXCL10, CX3CR1, CXCL8, CCR9, CXCR4, CCR7, CCR4, CCR3, CCR10, CCR5, CXCR5
Column: BMRI2014-751392.nxml--Tumor_type

Genes (32): CCR7, CCL7, CCL17, CCL4, LTB4R2, CXCL5, CCL21, CXCL2, CCR4, XCL1, CCL3, CXCL16, PCLAF, CCL25, CCR2, CXCR4, CCL5, CCL22, CCR1, CXCR3, CXCL9, CCL27, CXCL1, CCL1, CCR8, CXCL12, CXCL10, CCL2, CCL20, CXCL8, CX3CL1, CXCL13
Column: BMRI2014-751392.nxml--GPCRs

Paper: PMC4119707
